Gene lists read by software from the paper's tables and supplementary files (Rummagene). Names were converted to human gene symbols, whatever the organism studied; row order is not kept.

Genes (5): GAPDH HMGCR ABCA1 SREBF1 FAS
Column: main.nxml-Table_2-Genes

Paper: PMC10864206
